Source: Rummagene, which extracts columns of genes from supplementary tables. Genes are given as human symbols even where the study used another organism, and not in the table's order.

Genes (18): ACOT6, ADH1A, CYP2C9, CYP4F2, FADS1, FADS2, HACL1, MCM6, MYRF, PECR, PKD2L1, PPP1R3B, SCARB1, SEC14L6, SLCO1B1, THEM4, TMEM258, UGT2B7
Column: mmc2.xlsx-TableS2_Main_effects_GWAS-Unnamed_22

Genes (13): ADH1A, CYP2C9, CYP4F2, HACL1, MCM6, PECR, PKD2L1, PPP1R3B, SCARB1, SEC14L6, SLCO1B1, THEM4, UGT2B7
Column: mmc2.xlsx-TableS2_Main_effects_GWAS-Unnamed_24

Genes (20): ACOT2, ACOT6, CPSF4, CYP2C9, CYP4F2, FADS1, FADS2, FANCD2, FUT2, IAPP, INCENP, NTAN1, OR10H1, PECR, PKD2L1, PPP1R3B, SCARB1, SLCO1B1, THEM4, TMEM258
Column: mmc2.xlsx-TableS12_joint_effects-Unnamed_7

Genes (16): ACOT2, ACOT6, CARS2, CYP2C9, CYP4F2, FADS1, FADS2, FANCD2, FUT2, PECR, PKD2L1, PPP1R3B, SCARB1, SLCO1B1, THEM4, TMEM258
Column: mmc2.xlsx-TableS12_joint_effects-Unnamed_12

Paper: PMC11751521
